Paper: PMC12051016
Gene lists read by software from the paper's tables and supplementary files (Rummagene). Names were converted to human gene symbols, whatever the organism studied; row order is not kept.

Column: FEB4-15-738.nxml-Table_2-Target_gene
Genes (6): HMGCS2, TIMCC, HMGCS1, PCK2, PCK1, GAPDH
